Paper: PMC11456600
Source: Rummagene, which extracts columns of genes from supplementary tables. Genes are given as human symbols even where the study used another organism, and not in the table's order.

Column: 41467_2024_53008_MOESM5_ESM.xlsx-Differential_Expression-Start_codon
Genes (11): ATM, GLYAT, UGT8, GCG, TBX1, SERPINA1, GUCY2C, TAT, ITGA2B, QPCT, GGT1
